Gene lists read by software from the paper's tables and supplementary files (Rummagene). Names were converted to human gene symbols, whatever the organism studied; row order is not kept.

Genes (20): VAV2, CDK6, FASN, HDGF, CDC42, CHEK1, CDC25A, WEE1, CCND1, CCND3, E2F3, RAF1, SLC2A3, BCL2, MYB, CCNE1, CDK4, VEGFA, IGF1R, BTRC
Column: 41419_2017_219_MOESM13_ESM.docx-0-Target
Caption: targeted by miR-195 in NSCLC, expression profiling was performed in two NSCLC cell lines (H**3**)  Supplementary Table 3

Paper: PMC5833354
